Paper: PMC8342575
Gene lists read by software from the paper's tables and supplementary files (Rummagene). Names were converted to human gene symbols, whatever the organism studied; row order is not kept.

Column: 41420_2021_Article_594.nxml--Unnamed_0
Caption: ERdj6, have the potential for a dual membrane topology under ER stress conditions (Table **2**)  Topology and function of ERdj proteinsERdj1ERdj2ERdj3ERdj4ERdj5ERdj6ERdj7
Genes (6): DNAJB11 DNAJB9 DNAJC1 DNAJC10 DNAJC3 SEC63
